Gene lists read by software from the paper's tables and supplementary files (Rummagene). Names were converted to human gene symbols, whatever the organism studied; row order is not kept.

Genes (835): A1BG CHPF2 TCAF1 PLEKHJ1 GARIN1B CLDN4 HPS3 DNAJB4 ACACA KCNAB3 TAS2R9 TYRP1 PWP1 SLC25A26 TRIM36 ANKRD28 RPS6KA3 PRDM9 LRRC37A ZNF676 SNRPA1 PGLYRP2 GAN PRRC2B NEK11 WDR47 SMPD1 PSMD3 GPX3 IGFN1 PPP5C HOPX TSPY4 HNRNPA2B1 PDK4 HIKESHI RET MORN4 UBE3A PCDHA3 UST MSX1 SPANXB1 VSTM4 H3-4 GLIS1 ASB7 LRP12 SLC29A2 CTSD ZSCAN31 CST7 OR2AE1 ADGRE1 MPHOSPH10 ACR MAMLD1 RGPD2 SCCPDH VGLL2 OR1K1 TMEM134 UPK3A NPBWR2 CYP3A43 CACNB1 ZNHIT6 RPF1 PDE8A SLC37A4 UBOX5 ACTN3 CD81 H2AC19 VGLL4 SIGLEC1 ESRRB PBX4 OTUD1 FAXDC2 SPINK5 NFE2L2 MPV17 OR1M1 KRT5 IKZF4 RAB29 HACE1 P3H2 MS4A7 OTUD6B PPP1R9A TMEM150A ZNF469 GRIN1 HIBADH GNG11 F8A1 DNAH3 VSIR TMEM18 MICU2 TRMT61A RNF41 CDC34 TAF10 TRH MEIS1 AAR2 ACSL1 DENND1A NINL MRPL54 TGIF2LX PMS1 C2orf42 ZC3H12D ATP9A APOL4 PI16 AGBL4 USP39 KLK14 PHF14 COLEC11 DMWD TNNC2 SLC27A1 TLR4 PAK1 PSMC3IP INTS14 EIF4EBP2 C1GALT1C1 MEX3C CLDN3 VWA7 SDK2 GDPD5 CAMK2D WNK4 EPHA10 NCK1 MAGEB4 FECH KBTBD6 MPIG6B RASGRF2 SUPT16H UBAP2 ZNF512 CLHC1 FKBP1C CLN3 HTR1B GPD1L NUP62 NIPSNAP3B PITHD1 GNG2 NOL12 SPECC1 ACOT11 TERF1 ACSL5 TRADD MYL12A PIAS2 HCST SLC16A8 C1orf198 HAS3 RAD51D HAPSTR1 OPCML COX18 CYP7A1 PPDPF SMAD1 TSHZ1 ARHGAP23 CCNE2 ANKRD34C GDE1 BMP4 PLA2G15 FANCM DNTTIP1 UNC5C SLC6A11 SPAST KRT14 AIM2 SRSF3 KLHL8 SLX1B ARV1 PPP1R21 OR6K3 ATP1A3 CD5L CA12 PHF13 IL23R GRK5 KLF9 PEX16 TDRP WDTC1 NDUFA13 PCDHGB1 ZMYM5 IL20RB ZNF711 MAGEB6B TOX2 ERGIC1 PLEKHD1 LRRC20 KCTD9 C20orf96 RNF217 CLDN15 DPEP2 RBM4B KRTAP10-7 TCF7L1 RPE65 TSPY10 AIF1L SLC2A10 SPINT1 PASD1 PALM2AKAP2 MACROD2 SNAP29 CCNB2 SH3BGRL2 PRPF39 MAST4 IMMP2L TMUB1 EXD3 RFWD3 BEX5 TLCD3A CFLAR SPC24 ARAF SLIT3 PPBP UBTFL1 ANP32E SLC35E4 PLPP3 CTTNBP2NL TSPY1 FERMT1 SPMAP2 CHD3 ZNF749 TFF3 C2 MAP6 CHSY1 APOL5 KAT2A PRSS36 GSN KLK1 ERBB4 UNC13D TRAF7 ABCB4 LAMTOR1 PIAS3 ITPKA SNAPIN CLDN7 CNKSR1 TJP2 PRLR GOT2 RNASE8 TTC39A LONRF1 KCNJ11 TRIB2 NMU NT5C3B TUBG1 RBMS1 CSF2 ERO1B IDS COL4A5 H2AP SCARA3 AOC3 ADORA1 ZYG11B CDC50B FAM76A ABCB8 LRRC69 TMEM17 MED19 OAS3 RBM34 CEP95 CBX2 GRM4 ANKRD16 BACH2 SLC6A20 RPS21 CDKL1 MEIS2 UPRT TMEM205 ZNF2 AZGP1 SDCCAG8 ZNF257 PRTG LSR SH2D4A CASC3 MSL3B NFATC2 FIGNL2 SLC13A4 TBP MBTD1 SYNE4 STAT5B P4HA3 SCN1B MAGEB10 DDB2 MYO1B SNAPC5 EFNA2 H4C9 COXFA4L3 KRTAP10-10 SAV1 KBTBD4 TMPRSS11A SLC14A2 KRTAP5-8 DRG1 APBA2 PTHLH SLC31A2 ZNF534 ANKRD1 TMEM120A EFCAB11 PTPRD TBL2 FCER1G NR6A1 OR52E6 AKR1C1 IFIT2 TMTC3 ASPNAT ZNF776 TTI2 TWF2 ISOC1 TEX13A PARP16 GYS1 DHX35 LRIG3 REX1BD FOXE1 GRID2IP VCY LACTBL1 CEP76 CARNS1 CCNY INMT COL4A6 EPHX4 SYTL2 PCDHA13 TMEM63C PUM2 FIRRM ZNF761 WNT8A TRMT61B LYG1 CD244 NOP56 AGPAT2 VCPKMT EDC3 ATP5F1D MAPKAPK3 ZNF41 RPS6KL1 MGLL KIF26B NUDT1 PTGER4 FBXO32 HPSE2 MPPED2 STOX2 NSDHL OR8G5 TPP1 SLC35E3 CHAMP1 OR5F1 CLCNKA SDSL LIN9 UBE2Q2 EEF1A2 TMEM97 DPH6 TMC3 PGAM2 EXT1 PRSS8 B4GALT4 CST3 DMBX1 GYG1 SSTR1 HPN PRR12 PPP2R2A ASAP1 FBXW12 PFAS TMEM62 SLC39A5 TRA2A DSC3 HEY2 NMNAT1 MAK16 ARL6IP5 CRHBP FERMT3 POM121C ABHD11 RBBP8 TRPT1 FANCC GALNT7 ZNF474 SLC67A1 HDGFL3 FLVCR2 SUPT3H SNX11 TMEM25 AJUBA NANOS1 C17orf58 PRMT1 GATB CABP1 SMOC1 FOXA2 HES3 ASIC3 MMRN2 GRAMD2B NPIPB6 PLB1 POLR3B GLUL TEX50 P2RY4 UNC5CL GPRC6A VCX2 DYNC2LI1 TUBGCP5 HSD17B7 VPS37A FGF1 UBE2NL SF3A3 ARL14 GSPT2 RCC1L ANKRD42 CDK5RAP2 FCHO1 C17orf107 IMPG2 CENPP ANKMY2 OR1J1 PABPN1 POLDIP3 CRYL1 TRPV4 TST ATG2A RAET1E GPM6B ZNF716 MYH15 CEP78 ARHGAP35 VCY1B MUC22 SOWAHB WDR17 MTMR9 PTMS GALNT12 TOR3A KBTBD12 ADGRE5 FAAH PPP1R14C POP1 SLK CAMSAP2 ZCCHC3 DNAJA4 OR1B1 ERF KHK PCDHA8 RHPN2 ARF5 MAGEC2 KRTAP10-2 CHAF1A RUNX3 LPAR1 CAPN10 ANAPC15 FBL ARID4B HTR1D KIF16B RSAD2 CD1D DNAAF10 RFX8 ANKRD33 PNMA8A CABYR KCNK15 DCX TGFB3 KCNJ1 CARD9 ALG9 KCNA10 RBM12B FAN1 DMRT3 GBX2 DCLK2 CD200R1 ALG10 ASAH1 RAB20 DHRS7 AMZ1 FUCA1 EWSR1 GREM1 PDE2A FANCI ANKRD60 MDM4 C19orf44 ACSS3 ZNF221 KSR1 ARPP21 EFNA1 TSLIG3A OLR1 GSR ZNF629 GPR33 QPCT TMEM67 HBE1 PKP1 ALOX15B KLHL32 KCTD17 TRPC5OS PTGES3L-AARSD1 OR52N1 RPL36A-HNRNPH2 POLR3G KLK7 LMBRD1 BAG2 LFNG SNPH GEMIN4 BSPRY ELP4 SANBR TP53BP1 DOC2B TUBA3C CALD1 KMT5A AKAP7 VSIG4 ACBD6 NRROS TMEM9B FDPS TRERF1 DHRS2 POLD4 PCDHGA3 FAM151B IRF5 EPGN EFCAB8 NLRP10 SLC35D2 GLUD2 JUN CDH1 NEURL1B SGF29 GPAT2 SEC14L6 SPECC1L ASB16 GSTA4 NRBP1 CLVS2 SFXN4 PHETA2 TECTA BNC1 CALB1 GPHN CNNM3 VIPR1 CYP2A7 WDR45 RIT1 B3GNT3 COASY CYP46A1 SOCS2 IMMT NFKBIA SALL1 S100A7 ANO9 NUS1 CNST FKBP4 PHF2 BZW2 FOXH1 ABCC11 CELF2 DCK CRKL HACL1 MYORG IGSF3 KCNH2 CKAP2L INSRR TAPT1 RNF152 ISL2 TUBA3D RMND5B PON1 STX3 GIMAP1 NOS3 MTA1 MAGEC1 PLAAT3 HES7 PRIMPOL UNC93B1 SLC7A10 ODAPH ZFP57 SEMA3G REPS2 MLIP ADM5 KIAA1549L KRTAP9-3 TXNIP TDP1 SLC45A1 HECTD2 KCTD1 BLVRB LMO2 TADA2A SH3PXD2A MEGF6 MCC MATN2 EBPL LRRN4 EFNB1 ZNF548 DNAL1 MAP4K2 KNOP1 TUBD1 GPC1 GAREM1 PRPF8 TUB SUV39H2 KRTAP4-11 MTM1 C16orf95 TMT1B PDE5A TMEM273 FANCE GABARAP EPHA1 PKD2L1 ST14 MORF4L1 ESYT1 DNAJC30 RPL4 FCSK EXTL2 SCN5A ZNF197 ALKBH2 BLOC1S1 LPAR3 TP73 WDR5 SLC19A3 SLC6A5 SOX7 GRK6 ARL6 PNO1 FRY B3GAT2 KLHL26 ZNF765 HSCB METTL4 TIPARP BLMH PRKCD RASGRF1 AADACL4 SCN4A SPATA46 NKX2-8 GEN1 CRACR2B OR5B21 PLEKHA7 MX2 MAN2B2 C19orf67 OSBPL2 ZMAT1 LYPD6 ASTE1 PIR PNPLA5 BANP SAMHD1 TMEM164 TMEM170B TRIP13 RAC2 BABAM2 MICOS13 SLC37A1 SPACA1 TLCD4-RWDD3 CMTM5 C10orf67 ERFE BCDIN3D DGKQ ABCC8 GNRH1 TENM3 CYP1A1 CYP2R1 OSBPL1A NANP RAB11FIP1 NSUN5 ASB11 IFNLR1 PTGER1 LHFPL3 ACSS2 GBX1 LINGO1 POLR2B ALOX5 CHIC2 PINK1 SMCO3 CCDC77 HCAR3 CCDC174 FGF19 F8A3 MANBAL RSPO4 MAGEA11 RGPD1
Column: 12967_2025_7408_MOESM5_ESM.xlsx-Sheet1-Table_S2_list_of_DEG_related_to_figure_2A

Genes (1135): ZNF165 ARFGAP1 GALNT3 SLC9C2 BCAT2 GLMN C22orf39 TPSD1 ASTE1 PKP2 SGK2 PAK5 PSENEN SLC26A7 NPEPL1 PLTP MIIP SUGCT TRAPPC8 AMZ2 TAP2 GRIN2B SCN9A DMTF1 EFS RIBC2 SDC4 FOXS1 CDH12 DLGAP4 ACOT7 NOC2L TCF7L1 PNKP SLC2A10 IMPDH2 UBE2C ASGR2 MDGA1 ARHGAP24 CDK11B ACSS2 C12orf60 UBD TRPC4AP PI4KB ACSL3 PAPOLG ARMC8 GRIN2D RCC1 SLC25A51 RGMA ZNF800 OR52E6 EPS8L3 DGKA IFI6 UQCRQ MAPRE1 ZNF532 SEL1L3 CHKA VAV3 HINT3 PDIA6 PLAC9 TUBB3 SLC36A1 PAWR HOMER2 OGFR PLOD3 SLC19A3 DAG1 ATP5F1E PFDN1 NGEF UBAP2 ARHGEF26 DDX51 UBL4A MORN1 IQSEC3 HBE1 NDUFA9 SNRPA1 BCAT1 DNMT3B LRP11 RBFOX2 NKX3-1 ARHGAP29 TERF2 SERPINB8 ANO7 GOLGB1 RHEBL1 EXD2 ZBTB49 COL11A2 ZNF747 LBP SPMIP4 TRPC1 UQCRC1 OR52K1 CALCA ANKRD30A TBL2 SLC25A24 PLEKHF1 KIF1A CRMP1 CH25H ANXA9 NPW PFKP UQCR10 PEX19 GEMIN5 SULF1 IQCK CRIP2 GPATCH1 LPP MTHFD2L POFUT1 PABPC1L PSMB3 ACOT8 GRWD1 NR2F6 H3C10 NCAM2 HES6 SCRN3 ROGDI GPR35 MINDY1 PCDHGB1 MTERF3 RSPO4 PARD6B SLC35H1 UPK1A FIGN DESI1 CNOT4 NPHP3 SAMD10 SLC66A1 GGA3 B4GALT5 APCDD1L TNNT3 FOXF2 APLP1 SNAI2 SP140L SLC25A3 PLXDC2 CNKSR1 DDOST TTC39A ECHS1 AAMP PATE2 EIF4ENIF1 BLOC1S6 CIMAP2 ROBO2 FOXO6 GMPR CDCA5 STRA6 ACAA2 CTNNBL1 PSD2 CORO1B PRKCH RORA PPP2R3C CHKB NDUFA10 TESK1 CCT3 GLI2 RPLP2 TAF5 PLEKHA6 ARHGEF25 NDUFV3 SLC14A1 SLC30A5 UNC50 SLC35A2 APPL2 ST7 ARB2A SRGAP3 CCDC22 NDUFS1 USF3 ARHGAP19 HS3ST5 MRPL21 COL24A1 IRAG1 YY2 RFTN1 MARCKSL1 DDX27 OTUD1 MAPK1 ODAD4 SLX4IP ULK2 PEG10 GHDC CSDC2 SDSL TTPAL CIAO3 COG6 OTOG PPP1R7 RNF114 TMEM132B RPL14 C6orf52 ACAP2 SETBP1 CTSL DEPDC5 TNRC6A TMEM140 DEFB136 AGRN MST1R RPL10 GID8 SPRED1 ERI1 PCDHGA2 SLC43A2 KRTAP11-1 SNCG RCC2 VAMP3 ZNF148 SYT9 SON CPS1 EMC1 AGBL4 CDK2AP2 USH1C MYNN ZNF787 H2AC19 GPR78 SPAG4 PPP1R1A EFHD1 CEP20 HYDIN ZNF79 EEF1D CALR SCYL2 PLXDC1 PLIN2 BZW2 PCDHB11 MAGEA10 CRTC3 ATF2 SLC22A4 SELENON ACBD7 H2AC6 DALRD3 MMEL1 L2HGDH STX3 DZIP1L BCAP29 SRCIN1 GPKOW RTN3 PRR14L HDGF IQGAP3 ZNF18 UQCRH HIBADH PCDHAC1 ITPKB SLC36A4 PPAT FEZF1 FBXL13 PPDPF C2orf42 ZMYND12 ZNF649 H2AB1 VOPP1 RNF183 ANAPC13 CCDC33 ZNF385C ZNF791 FAM219A CPOX SREBF2 ZFAND6 CDC34 HIP1R OR56A4 LPAR1 PCDH17 PRPF6 PRR14 UBXN11 FANCF PIK3CA OR52L1 L3MBTL1 WDR12 H4C11 AQP9 SMIM1 GHR SNORC GBF1 HSD11B1L NAA40 LMOD1 FAM237A NMU LIN54 LANCL2 VPS8 PGLYRP1 SHOC1 EBP SCN3A HSPA1A VAV2 PCDHGB3 USP43 SEC61G CA5B RAPGEF5 PIMREG IPO5 LRRC47 RNF111 RENBP ADPRS CEP97 PCDHGA5 FLNB NR2E3 SPX SOX5 TPD52L2 CLPB GRAMD1A PLK4 ASPHD2 CD300A TRNP1 UBE2F CDK17 TMEM234 CPT1B CNNM2 SCGB2A2 TMEM238 RASEF LIN28B PXYLP1 DNAAF10 BRME1 TJP2 PUSL1 PGAM2 ABCC11 RPS9 RYK SELENOT TBX4 PXDC1 UGT1A8 TAFA5 STIM2 SLC29A1 TBX2 ABCB7 SDHB POLR2I CCND2 RRM2 CDKL5 XYLT1 SMARCB1 SETD1B ZNF652 SYNDIG1 ADRM1 BLOC1S2 L1CAM CFAP206 RAD17 ZNF660 RB1CC1 RHOT1 H4C16 TRIM56 NECAP2 MYL5 TAGLN3 YARS1 PCDH19 RAB11FIP4 ASL ZSWIM3 ARFGEF2 IRAK1 CHRNB1 NPIPB8 UBE2L3 ELF5 OR51B5 EWSR1 SALL4 SHANK2 ZCCHC7 RUVBL2 ZNF236 PCMT1 AIF1L CAPN10 ASRGL1 POLD1 TPGS2 ROPN1L PHF20 TIMM17B ASXL1 ATP6V1D MOCS3 AMMECR1L KIFC1 TTYH1 SYNE4 H3C6 COPRS ZBTB14 ZBTB5 BUB1B KLHL5 PIGB RBM26 PXMP2 NAF1 RAE1 GGT1 DTYMK MBNL1 KRTAP21-3 PPFIBP2 FOXO1 POR HSPE1 CRACR2B LSM14B COX4I1 NFX1 IRAK4 RALY C1orf53 NOP58 EPB41L4A CAPZA2 ZFAND2B CCSER2 BLOC1S4 TMCO6 BTG3 MAGEA12 FIS1 AAK1 MAT1A ZNF70 CDK20 GPR158 GORAB ATAD3A NECAB3 ARL6IP5 OR51B2 ATF4 MFAP5 PFDN2 CRKL BCO2 SPAST GUCY1A1 DAGLB DUSP2 NAA60 POLR2F EEF1B2 ASB4 JAKMIP2 SOCS5 PLA2G4B SRPK3 RPS21 GCM1 ZNF575 SECISBP2 CDT1 ZMAT3 NFYB ZNF334 ZFX KLK6 TLR3 HYI RFX8 PHF2 FBXO11 CPNE1 MISP BCL6 COA7 FAM180A MECR ANTXR1 SUN2 ZNF689 DNASE2B FABP7 TPTE2 SCG3 PNMA3 AGTRAP CEBPZOS TOPORS NASP HPDL SOST REC8 KIF9 ELK4 IER2 SRCAP PLXNA3 SEMA6D CSKMT ISG15 RAP1GDS1 MAN1A2 NOL4L XPNPEP3 ATG4A CDCA8 ADPRHL1 TRAIP RHBG ZNRF1 PLPP4 LRRC73 ZBTB11 PLPPR5 CRISP2 NEDD9 RHPN1 PWWP2B SPIN4 SLIT2 RECK DENND4A RBBP8 NIP7 RHPN2 ABCC1 TBX5 MRPL44 CNP FBXL2 NAA10 STX16 CDCA4 KIAA1217 NEURL2 DRAP1 CPNE3 ANKRD33B LRFN4 FMO3 SYS1 AP4M1 CMC2 TRAM1L1 PDRG1 MBD1 RNF152 SLC75A1 EIF6 CALCRL RPA2 KLF12 ERVV-1 ENTPD7 STAU1 DCAF12 ZEB1 MBD2 RAB12 ASCC2 PDCD5 FAM241A CHLSN PLPPR3 HPS4 MDK PCF11 GSE1 AAR2 SLC22A9 GALE CDS2 FOXC1 ASDURF PIEZO1 RPS5 MFSD11 SPINK1 OPN3 SLC13A3 UST PPIL2 CST2 ETAA1 ASB3 KIF12 AP1B1 GAL GRID1 PTRHD1 ZNF468 LRGUK PRR7 CBLB ENTPD3 DOK7 STK32C NUP62 ANAPC4 NBPF10 PKD2 HMGN2 PARP16 ODAD3 TCEANC STK25 ACAD11 MRPS17 CEP63 FAM90A1 NPTX2 SAT1 ADAP1 RETREG2 NDUFB11 MEGF11 ERGIC3 COL26A1 NME3 GLI1 MYH11 PLOD1 FBXO2 MIEF1 ATOX1 MUL1 KIAA2013 FRY SUGP2 C2orf76 IL12RB2 POC1A WWC1 DDAH2 KCTD21 ADAMTS10 CNDP1 SHROOM3 LAMA5 STX1A PCDHGA7 FGD4 KLC3 VIL1 BCAP31 AP1S1 CPEB2 POU2AF2 GPR17 MKKS FAM47E TES AOX1 CACNA2D3 KAT14 CYP3A5 LMNB1 RPS10 PLA2R1 SPRED2 NDUFAF7 ARL15 CLDN7 ANK1 SORD PSD3 PITPNM1 ENO1 GSKIP LRRC43 AURKAIP1 WNT5A CEP41 PTGES3 PCDHGA6 AOC2 G3BP1 TRPC4 SYNJ1 TMEM147 CRIP1 ZNF280D CHST2 SP3 WDR35 NARS2 B4GALNT3 SPARCL1 KHDRBS1 OR1Q1 APEH SLC35A5 VGLL4 FOXN4 DDC LRMDA OXTR SLC1A4 HELZ2 CHI3L2 NDUFS8 NUDC HEATR5B B9D2 PTPRD RPL18 ESCO1 SLC39A1 PRELID3B PRSS50 H1-5 KCNH7 IL13RA2 NFE2L2 TNNT1 DUSP26 RC3H1 EXOSC3 UBXN7 SLC25A37 SCG5 IMMP2L PRKG1 MORN3 DDX6 SLC25A28 RIMOC1 DRAM2 MAGEA2 NSMAF SPECC1L NF2 IER5 UHRF1 METTL24 USP19 MRGBP ATP9A WNK3 PGK1 PCDHGB2 PASD1 H3C13 SLC25A13 DNAJC13 RCN1 SLC22A1 GLI3 RASAL1 ZNF331 AIP DTX3 CYP2J2 MYBL2 UFD1 ZFP42 SMOC2 PRDM1 NOSIP TLE1 XRN1 SMARCA2 DFFA UBA5 C1D PNP PLA2G6 ZCCHC8 GPR19 GALNT15 SLC35G1 SPAG16 NPIPA7 WIPI1 FUT4 KIF2C KMO PPP2R1A H3C11 SLC35B4 ZNF514 PHGDH COX14 FADS3 FNDC11 FUCA2 RTF2 PTPRF REV1 PLEKHB1 ZBTB7C PPP4R2 PRDM6 FGFR4 ZNF350 CUTA ZNF484 TMEM131 ATP11B LEF1 PRKX H2BC15 GPM6A IDE UBP1 TEF TEDC1 IFT52 EP300 CLPSL1 TMTC1 CTNNB1 FUNDC2 HES4 ZNF713 APBA1 SYCP2L PHKB KDM2A C21orf91 PHETA1 ADGRG6 MAK PDZD7 PRXL2B DCUN1D1 POLDIP3 CTBP2 ZC3H7A UBR3 G0S2 EBNA1BP2 MAPK15 TOMM34 CLIC3 PDZK1 SCAF4 MRPL27 CIMIP2C PPP1R14B UQCC1 RBM38 NCK1 DYM SCUBE2 SETX PCK1 OR52N1 TSPAN2 RERGL PLEKHA3 SUPT16H LRWD1 DHDH PHC3 CCT6A SOX11 ZNF772 HEATR4 ZSWIM1 TSPAN18 THAP8 ANXA3 EHD1 FBXL14 CSAG1 CLDND1 PCGF1 BSCL2 R3HDML ZNF706 RNF13 PCDHGA1 CLGN DYRK1A FAAH TSPAN4 APOLD1 NEFH PFAS C1orf122 ZNF382 NKAIN2 EEF1E1 SETD4 TPST2 ZSWIM9 P4HA2 APOBEC3C AHCY TCF4 PCDHB10 RBL2 SPATA25 CHCHD2 DMBX1 RFX7 CD58 MED25 CLUH METTL22 PTDSS1 SNIP1 ZNF850 ADCY2 TTC14 CRYBB3 INTS1 UPP2 KRT4 UPK2 HSPD1 ATP6V0B BCL2L2-PABPN1 LXN EPHB2 LAGE3 CDC25C SMAD4 SOX9 LGALS3BP PCDHB6 UBAP1 ERCC4 CLDN4 TOPBP1 INSYN1 MTDH MEF2A PHOX2A OPALIN NUCB1 VPS36 ARFRP1 REL ILKAP EIF4A3 TBCB PSMA7 TRIM59 SMAD2 RGP1 SLC7A1 LACC1 NMRK1 SMR3A NDUFV1 SLC38A11 TTC3 ARID5B MALRD1 UCKL1 SMC1B TESMIN KLK2 TSPAN15 RAB17 ZNF462 PSTK CKS1B SH3TC2 MARVELD3 TCEA2 TJP3 MYO5A PIK3R1 BCKDHB SPANXD SULT1A4 BST2 FOXF1 HNRNPA0 CGAS ENTPD2 VIRMA ETV1 ZNF578 GPC2 MORC3 CCDC87 ADRA2B RBBP6 SLC25A22 ZBTB38 EIF3B KRTAP10-12 SH2B2 MBOAT7 FYRD1 CACNA1C LPGAT1 PPP1R15A UTS2 ERMAP TRIM13 TMPRSS3 VPS13B UBAC2 GSTM2 CTSA RPS12 YWHAB HIF3A CDC20 FLACC1 C17orf113 TMEM255A RNF38 NBPF6 DNAAF2 H2BC5 FAM50A SLC38A1 CLCNKB ARMC5 ARPC1B ERG IMPACT HMGCS2 TSPY3 TAS2R10 PDK4 UNC93B1 ZNF2 ZFP36L2 PRRG3 DCDC2 SERINC3 AFTPH STARD5 NPIPB11 BEND3 SLC2A14 RPS18 CYP39A1 TAPBP UNC13D PNPLA4 TNRC6B FZD5 EMC10 MBD6 DCC PBX3 SETD1A DPM1 PCDHGA4 SLC30A4 OAS3 RAB18 ARAP1 CARD9 CNN1 KLF3 ROMO1 CTNND2 DLK1 TENT5B ARL8B CEBPB CTXN1 SLAIN2 RNFT2 ABCD3 SLX4 LLGL2 YRDC DCAF10 C18orf32
Column: 12967_2025_7408_MOESM6_ESM.xlsx-Sheet1-Table_S3_list_of_DEG_related_to_figure_2B

Paper: PMC12699922
